Gene lists read by software from the paper's tables and supplementary files (Rummagene). Names were converted to human gene symbols, whatever the organism studied; row order is not kept.

Genes (10): BCL2, CDKN2A, CXCL8, EGFR, IL10, IL1B, IL6, MMP2, MMP9, MTHFR
Column: 1471-2164-10-S1-S6.nxml--Gene_Symbol
Caption: including IL1B, IL6, IL8, and IL10 are near the top of the list (Table **2**)  First Ten Genes ordered by the number of disease annotationsIL6MMP9EGFRCDKN2AMMP2IL10MTHFRIL8BCL2IL1B

Paper: PMC2709267
